Gene lists read by software from the paper's tables and supplementary files (Rummagene). Names were converted to human gene symbols, whatever the organism studied; row order is not kept.

Genes (153): AASDHPPT, ABHD5, ACTR2, ADAMTS9, ADGRG1, ANAPC7, ASPH, BCL6, BLTP3B, BRCC3, C1R, C1S, CACNA1D, CAMKK2, CCDC184, CD59, CDKN1C, CFLAR, CHDH, CMYA5, COL24A1, CORO6, CPLX1, DERL1, DNAJC3, DTX4, DUSP1, EARS2, EBPL, EI24, EIF2S3, EMCN, EML6, ESS2, EXPH5, FAM133B, FAM181A, FBXO16, FBXO9, FBXW11, FUS, GABRD, GRIN2B, GSTM4, HDAC9, HIBADH, HLA-DQB1, HNRNPL, HR, INPP5F, INSM1, ITGA6, ITPR2, KBTBD3, KCNS2, KCNS3, KCTD12, KIAA1755, KPNA3, KY, L2HGDH, LAMB2, LAMP1, LBH, LENG8, LGALS9, LPL, LRP12, LSG1, LZTS1, MAP3K2, MAP7D2, MDM2, MECOM, MORF4L2, MOXD1, MRPL30, MS4A7, MT1E, MTCL1, MUC20, NAALAD2, NFX1, NKTR, NR4A2, NREP, OSBPL3, OTOGL, OVOL2, PAK5, PAXBP1, PCGF3, PDGFD, PDLIM1, PILRB, PPFIA4, PRAG1, PTGS2, RAB34, RALGDS, RAP1GDS1, RAPGEF5, RASSF4, REM2, RERGL, RHOBTB3, RPAP3, RTN4R, SCARA3, SCRT1, SELENOS, SEMA4B, SEMA5B, SEZ6L, SLC14A1, SLC17A6, SLC2A5, SLC2A8, SLC38A11, SORCS2, SPTLC2, SSR1, SV2C, SYP, SYT12, TCERG1L, TDRD9, TEKT3, TFR2, THOC7, TM7SF3, TMBIM1, TMED5, TMEM200B, TNFSF13, TPD52L1, TRAK1, TRAM2, TRIM27, TYRP1, UBAP2L, USP15, USP47, VANGL1, VILL, VIPR1, XKR6, ZMAT4, ZNF160, ZNF503, ZNF519, ZNF680, ZNF83
Column: pone.0220389.s004.xlsx-Long_DOI-Symbol
Caption: down: 137, 7–18 years (up: 685, down: 1059), ≤4 years (up: 781, down: 1644) (**S4 Table**)  Transcriptional changes in patients with schizophrenia with different DOI.(XLSX)  Click here for additional data file

Genes (1380): ABCC5, ABHD6, ABI2, ABI3BP, ABR, ABRACL, ABTB1, ABTB3, ACAA2, ACAT2, ACKR3, ACLY, ACOT7, ACOX1, ACP1, ACTL6B, ACTR10, ACTR1A, ACTR3C, ACVR1C, ACYP1, ACYP2, ADAM23, ADARB1, ADCK2, ADD3, ADI1, ADIRF, ADPRM, ADTRP, AFF3, AGGF1, AGTRAP, AHCTF1, AHCYL1, AKR1C3, AKR7A2, AKT3, AKTIP, ALAS1, ALDH1A3, ALDH8A1, ALDH9A1, AMACR, AMN1, AMPH, ANAPC1, ANK1, ANKRD12, ANKRD29, ANKRD36, ANP32B, ANP32E, ANXA5, AP2A1, AP2M1, AP2S1, AP4S1, API5, APOO, AQP11, ARF1, ARF3, ARG2, ARHGAP20, ARHGAP21, ARHGAP26, ARHGAP44, ARHGAP5, ARHGAP9, ARHGDIA, ARHGEF11, ARHGEF7, ARHGEF9, ARIH1, ARL1, ARL4C, ARL6IP6, ARL8B, ARL9, ARMC8, ARPC2, ARPP19, ARPP21, ARRB1, ARRB2, ARRDC4, ASAP1, ATE1, ATG10, ATG5, ATP1A3, ATP2A2, ATP2B2, ATP5F1A, ATP5F1B, ATP5F1C, ATP5MC3, ATP6AP2, ATP6V0A1, ATP6V0B, ATP6V0C, ATP6V0E1, ATP6V1A, ATP6V1B2, ATP6V1C1, ATP6V1D, ATP6V1E1, ATP6V1G2, ATRX, ATXN10, AUH, B3GALNT1, B3GALT2, B3GLCT, B4GALT6, BABAM1, BAZ1A, BAZ2B, BBS2, BBS7, BBX, BCAP29, BCAT1, BCL6, BDH2, BDNF, BDP1, BECN1, BEND6, BEX5, BID, BLMH, BLOC1S2, BLVRA, BMERB1, BMPR1B, BMPR2, BNIP3, BPTF, BRAP, BRI3BP, BTBD10, BTF3L4, BTG1, C10orf88, C12orf43, C14orf119, C16orf89, C1R, C1orf198, C1orf52, C2orf68, C6orf136, C9orf40, CA4, CAB39, CABP1, CABYR, CACHD1, CACNB1, CACNB2, CACNG2, CACUL1, CADM1, CADM3, CADPS, CADPS2, CALCOCO2, CALD1, CALM1, CAMK2B, CAMK2D, CAMSAP1, CAMTA1, CAND1, CAPZA2, CAPZB, CAVIN1, CBFA2T2, CBR4, CBX4, CCAR1, CCDC136, CCDC152, CCDC184, CCDC88A, CCK, CCL3, CCM2L, CCN1, CCNB1, CCNDBP1, CCNI, CCNY, CCT2, CD274, CD99, CDC14B, CDC42, CDC42BPA, CDC42SE2, CDK19, CDK2AP2, CDK5, CDK7, CDK8, CDKN2C, CDKN3, CDS1, CDV3, CEBPB, CELF4, CEP164, CEP295, CEP350, CEP68, CERK, CETN3, CFAP70, CFL1, CHD1, CHD7, CHMP3, CHMP4B, CHN2, CHRM3, CHST2, CIAPIN1, CISD2, CITED1, CLCN4, CLEC2L, CLGN, CLIP1, CLK1, CLSTN3, CLTC, CLU, CLUL1, CLVS1, CMAS, CMC1, CMC4, CNKSR2, CNOT2, CNOT7, CNOT8, CNRIP1, CNST, CNTN1, CNTN4, CNTNAP5, COA1, COA6, COMMD10, COMMD5, COMT, COPS3, COPS4, COPS8, COQ3, CORO1A, CORT, COX5A, CPNE3, CPNE4, CPNE9, CPQ, CRH, CRHBP, CRK, CRLF1, CRTAC1, CRYL1, CRYM, CSRP1, CTBP2, CTNNB1, CTTNBP2NL, CUL1, CYB561, CYBRD1, CYC1, CYP26B1, CYP2E1, CYRIB, DAAM1, DAGLB, DAPK3, DCLK1, DCLRE1C, DCTD, DCTN2, DCTN3, DCTN5, DCXR, DDAH2, DDIT4, DDR1, DDR2, DDX46, DECR1, DEF8, DENR, DGUOK, DHPS, DHX15, DHX30, DICER1, DLAT, DLC1, DLD, DLG1, DLG3, DLGAP1, DLL1, DLX2, DNAJA4, DNAJC12, DNAJC18, DNAJC19, DNAJC27, DNAJC3, DNAJC5, DNALI1, DNM1L, DOCK3, DOP1B, DPY19L1, DPY19L3, DRC8, DSTN, DTNA, DUSP12, DUSP22, DUSP3, DYNC1I1, DYNC1LI1, DYNLT1, DYNLT2B, DZIP1, DZIP3, ECM1, ECPAS, EEF1E1, EFEMP2, EFNB3, EFR3A, EHD3, EID1, EID2, EIF1AX, EIF4E3, EIF5, EIF5B, ELAVL4, ELOVL5, ELP1, ENAH, ENO2, ENPP5, ENSA, ENTPD3, ENTPD4, EPB41L2, EPDR1, EPHA4, EPHX1, ERBIN, ERICH3, ERLEC1, ERLIN2, ERVK3-1, ESF1, ESRRG, ESYT2, ETNK1, ETS2, ETV1, EXOC6, EXOSC2, EXT1, EXTL2, FAIM2, FAM107A, FAM107B, FAM120C, FAM131B, FAM181A, FAM204A, FAM3C, FAR2, FASTKD2, FAT3, FBXL7, FBXO33, FBXO9, FDFT1, FDPS, FDX1, FEN1, FER, FERMT2, FERRY3, FGF12, FGF14, FGF18, FGF9, FHL2, FKBP10, FKBP14, FKBP1A, FKBP4, FLOT1, FMNL2, FNBP1, FNDC3B, FNDC9, FNIP2, FOCAD, FOXO3B, FOXP2, FRA10AC1, FRRS1L, FTH1, FTL, FTSJ1, FUBP1, FUBP3, FXYD6, FYN, GABARAPL1, GABBR2, GABRA1, GABRA5, GABRB3, GABRD, GABRG2, GABRG3, GAD1, GAD2, GALNT14, GALNT17, GAPVD1, GAS1, GAS7, GATM, GBA2, GDE1, GDPD1, GEM, GEMIN2, GEMIN7, GEMIN8, GET3, GFRA2, GGCX, GGT7, GHITM, GJB2, GLCCI1, GLG1, GLIPR1, GLIS3, GLMN, GLRB, GLRX, GLRX2, GLRX3, GLS, GLT1D1, GLUD1, GNA13, GNAI3, GNAL, GNAS, GNB5, GNG5, GNL1, GNS, GOLT1B, GON7, GOT1, GOT2, GPHN, GPI, GPR137C, GPRASP3, GPT2, GPX3, GRIN2A, GRPEL2, GSTA4, GSTO1, GTF2H1, GTF3A, GTPBP10, GUCY1A1, GUCY1A2, GUCY1B1, GULP1, GYG2, H1-2, H2AZ1, H2AZ2, H2BC12L, HADHA, HAPLN1, HBS1L, HCCS, HDAC1, HDGFL3, HDLBP, HENMT1, HEPACAM, HERC3, HERC5, HES1, HES5, HIC2, HINT1, HIVEP2, HMOX2, HNRNPLL, HPS5, HS3ST2, HS6ST2, HSD17B11, HSD17B12, HSDL2, HSPA12A, HSPA8, HSPB1, HSPBAP1, HTR2A, HTR5A, HTRA2, HUNK, HYCC2, IARS1, IDE, IDH3B, IDH3G, IFT57, IFTAP, IGF2BP2, IL6ST, ILRUN, INHBB, INO80B, INO80D, INPP4A, IQSEC1, IRAG1, IRAG2, IRF2BP2, ISCA1, ITFG1, ITGAV, ITGB1BP1, ITGB8, ITPKB, ITPR1, JCAD, JMJD6, KANK1, KAT2B, KCNA1, KCNA2, KCNA6, KCNAB1, KCNC2, KCNC4, KCNIP4, KCNJ3, KCNK1, KCNK3, KCNN3, KCNS3, KCTD15, KCTD16, KCTD9, KDM4B, KDM5A, KIF1A, KIF2A, KIF3C, KIF5B, KIFAP3, KLC1, KLF15, KLF9, KLHDC2, KLHDC3, KLHL23, KLHL24, KLK5, KMO, KMT2A, KMT2C, KNOP1, KNSTRN, KPNA1, KRAS, KRCC1, KRR1, KRT222, KTN1, KYAT3, L2HGDH, LACTB, LAMB3, LAPTM4B, LARGE1, LARP1, LASP1NB, LATS1, LCORL, LCP2, LDHA, LEPROT, LEPROTL1, LGALS8, LHX6, LIMA1, LIN7B, LITAF, LLGL1, LMBR1, LMNA, LMO4, LNX1, LONRF3, LRP10, LRPPRC, LRRC4, LRRC58, LRRC59, LRRCC1, LRRN3, LRSAM1, LSAMP, LSM11, LTAP1, LUC7L3, LY86, LYSMD1, LYSMD2, MACF1, MAGED1, MAGED2, MAGI1, MAP1LC3B, MAP2K1, MAP2K4, MAP2K5, MAP3K12, MAP3K13, MAP3K20, MAP4K4, MAPK10, MAPK13, MAPK8, MAPK8IP2, MAPK9, MAPKAP1, MAPRE1, MAPRE3, MARK1, MBNL1, MCF2, MCHR1, MCHR2, MCL1, MCTP1, MCTS1, MDH1, MDM2, MED10, MED21, MED8, MEIS2, METAP1, METRN, METTL21A, MFF, MFSD6, MGA, MGST3, MIA3, MICAL2, MICOS10, MINDY3, MKKS, MKX, MLLT11, MMADHC, MMUT, MOAP1, MORF4L1, MOSMO, MPC2, MRAP2, MRC1, MREG, MRPL15, MRPL38, MRPL4, MRPL42, MRPL44, MRPL46, MRPL48, MRPS23, MRPS33, MRS2, MSI2, MT3, MTMR7, MTO1, MTR, MTURN, MTX2, MYCBP2, MYH10, MYH11, MYO5B, MYO6, NAA30, NAA50, NADK2, NAMPT, NAP1L5, NAPA, NARS2, NBEA, NBN, NCOA7, NCS1, NDFIP1, NDFIP2, NDRG1, NDRG3, NDRG4, NDUFAB1, NDUFAF4, NDUFAF5, NDUFAF6, NDUFAF7, NDUFS2, NDUFS4, NDUFV2, NECAB1, NEFH, NEGR1, NEK1, NEK6, NETO2, NEUROD6, NFAT5, NFE2L2, NFIB, NFU1, NFYC, NGEF, NGLY1, NIF3L1, NIPBL, NIPSNAP1, NIPSNAP3B, NKAIN4, NKIRAS1, NKX2-2, NLGN4X, NME1, NME7, NMU, NNAT, NOLC1, NOMO3, NOS1, NPAS3, NPC2, NPEPPS, NPTX1, NPY, NQO1, NR3C1, NRBF2, NREP, NRIP3, NRN1, NRSN1, NRXN1, NRXN3, NSG1, NSL1, NSUN4, NTAQ1, NTN4, NTNG1, NUDT3, NUS1, NXT2, OAS2, OAT, OAZ1, OAZ2, OCIAD1, OCIAD2, OCRL, OFD1, OLFML2B, OMA1, OPN3, ORC5, OSBPL11, OSER1, OTUB1, OTUD5, OXCT1, OXR1, PA2G4, PABIR1, PACS2, PAFAH1B1, PAIP2, PAK1, PALLD, PAM, PAQR6, PARP11, PARP2, PARP6, PBXIP1, PCDH10, PCDHAC2, PCGF3, PCGF5, PCMT1, PCNX1, PCNX2, PCP4, PCSK1, PDCD6, PDE1A, PDE4D, PDE4DIP, PDE7A, PDE8B, PDHB, PDK3, PDK4, PDLIM5, PELO, PEX11B, PFN2, PGGT1B, PGK1, PGRMC1, PHF21B, PHF23, PHF3, PHGDH, PHIP, PHLDA2, PHYHIPL, PI4KA, PIAS2, PIGC, PIGX, PIK3R1, PILRB, PINK1, PIP4K2A, PIR, PITHD1, PITPNA, PITPNB, PJA1, PKIB, PKM, PKN2, PKP4, PLCL2, PLCXD3, PLEKHB1, PLXDC1, PM20D2, PMP2, PNMA1, PNOC, POLR1B, POLR2C, POLR2E, POLR2K, POLR3K, POMGNT2, POPDC3, PPA1, PPA2, PPARA, PPFIA2, PPIC, PPIP5K1, PPM1A, PPM1E, PPP1CB, PPP1R11, PPP1R14C, PPP1R1B, PPP2R5D, PPP3CC, PPP5C, PRDX6, PREP, PREPL, PRKAB1, PRKG1, PRKN, PRKRA, PRMT8, PRNP, PRPF40A, PRPS1, PRPS2, PRRC2C, PRRX1, PRSS3, PRTFDC1, PRUNE2, PSAT1, PSMA1, PSMA3, PSMA5, PSMA7, PSMD1, PSMD8, PSME3, PSME4, PTAR1, PTBP1, PTCD3, PTGDS, PTN, PTP4A2, PTPN13, PTPN5, PTPRE, PTPRN, PTPRN2, PTS, PTTG1IP, PVALB, QKI, QSER1, RAB11A, RAB11FIP4, RAB13, RAB15, RAB18, RAB20, RAB39B, RAB3B, RAB3GAP1, RAB3GAP2, RAB5IF, RAB6A, RABEP1, RABIF, RAD1, RAD23B, RAD50, RAD51C, RALB, RAN, RANBP9, RANGAP1, RAP1GDS1, RASA1, RASGRF1, RASSF2, RASSF3, RBFOX2, RBM11, RBM15, RBM18, RBM25, RBM5, RBMS1, RBP1, RCAN2, RCVRN, RECQL, REEP1, REEP5, RELL2, RERE, RET, RGPD1, RGS4, RGS5, RGS7, RHBDD2, RHEB, RHEBL1, RHOBTB3, RHOF, RHOJ, RHPN2, RIMKLA, RIMS1, RIPPLY2, RMDN1, RMND1, RNASEH1, RNASET2, RNF115, RNF14, RNF41, RNFT2, RNPC3, RO60, ROCK1, RPA3, RPH3A, RPL37, RPRD1A, RPS6KA3, RPUSD3, RRAGA, RRBP1, RSF1, RSL1D1, RSL24D1, RSPO2, RTN1, RTN4IP1, RTN4RL1, RTN4RL2, RTP1, RUFY3, RUSC1, RWDD2B, RXFP1, RXRB, S100B, SACK1D, SAE1, SAFB2, SAR1B, SBF2, SC5D, SCAF11, SCAMP1, SCAMP5, SCCPDH, SCG2, SCN2B, SCOC, SCRIB, SDHB, SDR16C5, SEC61G, SEL1L, SENP3, SEPTIN7, SEPTIN8, SERF1B, SERINC3, SERPINE2, SERTM1, SESN3, SGK3, SH3GLB1, SHD, SHROOM2, SIK3, SIRPA, SKAP2, SKIC8, SKP1, SKP2, SLC17A7, SLC1A1, SLC1A4, SLC1A6, SLC25A12, SLC25A14, SLC25A4, SLC25A5, SLC29A1, SLC2A12, SLC2A14, SLC2A4RG, SLC2A8, SLC30A7, SLC32A1, SLC33A2, SLC35B4, SLC35D1, SLC35E2B, SLC3A1, SLC44A1, SLC44A2, SLC4A8, SLC60A1, SLC6A15, SLC6A17, SLC7A14, SLC9B2, SLF2, SLITRK3, SMAP1, SMC3, SMC5, SMIM11, SMIM13, SMIM14, SMIM24, SMIM43, SMIM8, SMOX, SMPD1, SMPX, SMUG1, SMURF2, SMYD2, SMYD3, SNAP23, SNAP25, SNAPC5, SNCA, SNRPA1, SNRPB, SNU13, SNURF, SNX14, SNX25, SNX3, SNX32, SOCS5, SOS1, SOS2, SOX8, SP1, SPATS2, SPIN2B, SPOCK2, SQSTM1, SRD5A1, SRD5A3, SRGAP1, SRGAP2C, SRP72, SRPRA, SRR, SRSF11, SSBP2, SSBP3, SST, ST3GAL6, STAG2, STAMBPL1, STAU2, STK17B, STK24, STK3, STK38, STMN1, STMN2, STON2, STRBP, SUCLA2, SULF1, SUMO3, SURF4, SUSD1, SUSD4, SV2B, SYAP1, SYN1, SYN2, SYNDIG1, SYNGR3, SYNJ1, SYNPO2, SYT2, SYT5, TAC1, TACC2, TAF4B, TAGLN, TASOR, TASP1, TAX1BP3, TBC1D19, TBC1D3C, TBC1D4, TBC1D5, TBC1D9, TBR1, TCEAL1, TCEAL7, TCF12, TCFL5, TDO2, TENT5A, TESPA1, TFB2M, TGIF1, THEMIS, THY1, TIGAR, TIGD1, TIMM17A, TIMP3, TIPRL, TJP1, TM2D1, TM6SF1, TM7SF3, TMCC1, TMEFF1, TMEM106C, TMEM121B, TMEM126A, TMEM151B, TMEM163, TMEM170A, TMEM178A, TMEM178B, TMEM183A, TMEM185A, TMEM203, TMEM245, TMEM35A, TMEM38B, TMEM47, TMEM59L, TMEM70, TMTC1, TMTC2, TMX4, TNFRSF11B, TNFRSF21, TNIK, TNNI3K, TNNT1, TOB1, TOB2, TOLLIP, TPBG, TPD52, TPGS2, TPM2, TPM3, TPMT, TPR, TRAPPC3, TRAPPC4, TRIM23, TRIM3, TRIM32, TRIP6, TRMT2B, TRO, TRPV1, TSC22D2, TSC22D4, TSHZ2, TSPAN5, TST, TTC14, TTPAL, TTYH1, TUBB2B, TUBG1, TUBGCP4, TUSC2, TUSC3, TYRP1, UBASH3B, UBE2B, UBE2D2, UBE2D3, UBE2E3, UBE2J1, UBE2N, UBE2QL1, UBE2T, UBE2V1, UBE2V2, UBE2Z, UBE3A, UBL7, UBLCP1, UBQLN1, UBR5, UCHL1, UCHL5, UGCG, UGP2, UNG, UQCRB, UQCRC2, UQCRFS1, USO1, USP40, USP47, UST, UTP4, UTRN, UVSSA, UXS1, VAMP1, VAMP3, VAMP5, VCAN, VDAC1, VDAC2, VDAC3, VIM, VIT, VKORC1L1, VMA12, VMP1, VPS29, VPS35, VPS50, VRK3, VSNL1, VTA1, VTI1A, VXN, WAC, WARS1, WASF2, WDSUB1, WNK1, WTAP, XTBD1, XYLT2, YAF2, YIPF5, YKT6, YME1L1, YRDC, ZC3HAV1, ZCCHC12, ZDHHC14, ZDHHC3, ZDHHC4, ZEB2, ZFHX3, ZFP28, ZFP36L1, ZFYVE16, ZFYVE26, ZHX2, ZMAT2, ZMAT3, ZNF207, ZNF277, ZNF280D, ZNF326, ZNF329, ZNF385B, ZNF385D, ZNF398, ZNF587, ZNF608, ZNF638, ZNF652, ZNF689, ZNF721, ZNHIT3, ZNRF1, ZWILCH, ZYG11B
Column: pone.0220389.s004.xlsx-Intermediate_DOI-Symbol

Genes (1881): AAMDC, AASDH, ABCA2, ABCA7, ABCA8, ABCB4, ABCD3, ABCE1, ABCF2, ABHD16A, ABHD17B, ABHD2, ABHD5, ABHD6, ABI1, ABI2, ABT1, ABTB1, ABTB3, ACAP1, ACAT2, ACOT11, ACSL1, ACSL3, ACTR2, ADAM10, ADAM22, ADAMTS10, ADD2, ADGRA2, ADGRE1, ADM, ADO, ADPRM, AFF3, AFG3L2, AGPS, AHDC1, AIDA, AIMP1, AIP, AKAP1, AKAP13, AKIRIN1, AKIRIN2, AKR1B1, AKT3, ALDH3B1, ALDH4A1, ALG13, ALG5, ALKBH7, AMACR, AMOTL1, ANAPC5, ANGEL2, ANGPTL4, ANK2, ANKFY1, ANKHD1, ANKRD12, ANKRD13C, ANKRD16, ANKRD28, ANLN, ANO4, ANP32E, ANTXR1, AP1G1, AP1S2, AP2B1, AP5M1, APC, API5, APLP2, APOA1, APOC4, APOLD1, APOOL, APTX, AQR, ARCN1, ARF4, ARFGEF1, ARFGEF2, ARFGEF3, ARFIP1, ARHGAP20, ARHGEF2, ARK2N, ARL1, ARL2BP, ARL8B, ARLN, ARMC10, ARMH3, ARPC2, ARPC5, ASAH1, ASAH2B, ASB16, ASCC1, ASCC3, ASF1A, ASXL1, ASXL2, ATE1, ATF2, ATF6, ATG10, ATG13, ATG14, ATG2B, ATG4B, ATL2, ATOSA, ATP13A4, ATP2A2, ATP2B2, ATP2B4, ATP5F1A, ATP5F1C, ATP5PB, ATP5PD, ATP5PO, ATP6V0A1, ATP6V0E1, ATP6V1B1, ATP6V1C1, ATP6V1D, ATP8A1, ATP8B2, ATXN7L3B, AVPR2, AZI2, B3GALNT1, B3GALT6, B4GALT6, BACE1, BACH1, BAG1, BAG4, BAK1, BARD1, BARX2, BAZ2A, BBS7, BCAM, BCAP29, BCKDK, BCL2L1, BCL2L11, BCL2L13, BCL2L2, BCL3, BCL6, BCL7A, BCLAF1, BCORL1, BET1, BEX1, BEX3, BICD1, BID, BIRC5, BLMH, BLNK, BLOC1S4, BLTP1, BOC, BORCS8-MEF2B, BPNT2, BRCC3, BRD10, BRD4, BRMS1L, BRSK1, BTN2A1, BUB3, C10orf90, C11orf42, C11orf58, C12orf57, C12orf75, C1orf105, C1orf21, C20orf204, C21orf91, C3orf38, C4orf17, C4orf33, C5orf22, C5orf24, C6orf89, C8orf58, CA14, CA2, CAB39, CAB39L, CACFD1, CACNA2D1, CADM2, CADPS, CALCOCO1, CALM2, CALML5, CAMSAP2, CAND1, CANX, CAPN15, CAPN3, CAPN7, CAPRIN1, CAPRIN2, CAPZA2, CARD10, CARD14, CARD16, CARF, CARNS1, CARS1, CASK, CASP9, CASQ1, CAST, CASTOR1, CBR1, CBR4, CBS, CBX5, CCDC25, CCDC57, CCDC82, CCDC85B, CCDC88A, CCDC90B, CCN1, CCNG2, CCNI, CCNO, CCNT2, CCR1, CCSAP, CCT6A, CD164, CD47, CD52, CD55, CDC16, CDC27, CDC42SE2, CDC50A, CDC50B, CDC73, CDCA3, CDH24, CDH4, CDK13, CDK17, CDKN1A, CDS2, CDT1, CDV3, CDYL, CEBPD, CELF4, CEP20, CEP68, CEP70, CEP85, CEP97, CERS6, CES1, CFL1, CFL2, CGGBP1, CHAMP1, CHGA, CHIC1, CHM, CHMP1B, CHMP2B, CHMP3, CHMP4B, CHN2, CHTOP, CHURC1, CINP, CIRBP, CISD1, CLASP2, CLASRP, CLCN3, CLCN4, CLDN11, CLDND1, CLIC4, CLK4, CLN6, CLP1, CLTA, CLTC, CMC1, CMPK1, CNBP, CNDP1, CNKSR2, CNKSR3, CNOT1, CNOT4, CNOT6, CNOT7, CNOT8, CNOT9, CNP, CNPY2, CNST, CNTN1, CNTN4, CNTNAP4, COG3, COG6, COL12A1, COL13A1, COL4A2, COMMD10, COMMD2, COMMD4, COMMD5, COPA, COPB1, COPE, COPS6, COPS8, CORO1C, COX18, COX20, COX7A2, CPA5, CPD, CPEB2, CPNE6, CPQ, CPSF2, CPXM1, CRACD, CREB1, CREBL2, CREBRF, CREBZF, CRHBP, CRIP2, CRIPT, CRLS1, CRTAP, CRYZL1, CSDE1, CSE1L, CSNK1A1, CSNK1G2, CSNK1G3, CSRNP1, CSRNP3, CST3, CTDSPL, CTDSPL2, CTNNA1, CTTN, CUL4A, CUL4B, CUL5, CUX1, CX3CR1, CXCR3, CYB5B, CYB5R4, CYBA, CYBC1, CYLD, CYP2C8, CYP2D6, CYP2E1, CYP51A1, CYRIA, DAB1, DAP3, DAPK3, DAPL1, DAZAP2, DBP, DBT, DCAF11, DCAF17, DCP1B, DCTN4, DCTN5, DCUN1D1, DCUN1D4, DDAH1, DDR2, DDX18, DDX19A, DDX3X, DDX42, DDX46, DDX5, DDX50, DDX6, DEGS1, DENND2B, DENR, DGAT2, DHRS3, DHX30, DHX34, DHX36, DHX40, DHX9, DIDO1, DIP2C, DIS3, DIXDC1, DLAT, DLD, DLG1, DLG3, DLG5, DLX2, DMWD, DNAJA4, DNAJB9, DNAJC11, DNAJC13, DNAJC14, DNAJC18, DNAJC21, DNAJC27, DNAJC3, DND1, DNM1L, DOP1B, DPF3, DPH3, DPH5, DPY19L2, DPY19L4, DPYSL2, DR1, DRC11, DRD1, DSC2, DSCAM, DST, DSTN, DTNA, DTWD1, DUSP11, DUSP12, DUSP3, DVL3, DYNC1I2, DYNLRB1, DYNLT2B, DZIP1L, EBI3, EBP, ECHDC1, EDA, EDEM1, EDIL3, EEA1, EEF1B2, EEF2KMT, EFNB1, EFR3B, EGFR, EID1, EIF1, EIF1AX, EIF2S1, EIF3I, EIF3K, EIF4A2, EIF4B, EIF4EBP1, EIF4G3, EIF5, EIF5B, ELAPOR2, ELF3, ELF4, ELMO2, ELOC, ELOVL1, EMC4, EMC8, EMID1, EML4, EMP1, ENDOD1, ENDOG, ENKUR, ENO1, ENPP2, ENPP4, ENSA, ENY2, EPC1, EPHA4, EPHA7, EPRS1, EPS15, EPS8L1, ERBB3, ERCC4, ERG28, ERGIC1, ERICH1, ERICH3, ERICH4, ERLIN1, ERMP1, ESYT2, ETF1, ETFA, ETNK1, ETS2, ETV4, ETV6, EVA1B, EVI2A, EWSR1, EXOC4, EXOC5, EXOG, FA2H, FAAP20, FADS2, FAHD2A, FAM114A2, FAM181A, FANCF, FANK1, FAR1, FAS, FBXL3, FBXL5, FBXO28, FBXO7, FBXO9, FDFT1, FDPS, FERRY3, FEZ1, FGF12, FGFR1OP2, FGFR4, FGL1, FH, FHIP1A, FHL1, FIGN, FIS1, FLOT1, FLT3LG, FMN2, FNDC3A, FNIP1, FNTA, FNTB, FOLH1, FOXG1, FOXJ3, FOXO1, FOXO4, FOXP2, FOXRED2, FPGT, FRMD4A, FRMD8, FRS2, FRY, FRYL, FSD1L, FSTL3, FTO, FUT8, FYTTD1, FZD2, G2E3, G3BP2, GAB1, GABARAPL2, GAD1, GADD45B, GALC, GALK2, GALM, GALNT13, GAPDH, GAPVD1, GAS7, GASK1B, GATA6, GATAD1, GBA3, GCLC, GCLM, GDAP1, GDF11, GDI2, GEMIN2, GEMIN6, GEMIN8, GFM1, GFM2, GFPT1, GFPT2, GGA2, GGTLC1, GHITM, GIN1, GIT2, GLCCI1, GLDN, GLG1, GLIS3, GLP1R, GLS, GMDS, GMFB, GNA11, GNAI1, GNAQ, GNB1, GNB1L, GNB5, GNG12, GNS, GOLGA6L6, GOLGA7, GOLGA7B, GOLGB1, GOLIM4, GON4L, GOPC, GORASP2, GOSR1, GPD2, GPKOW, GPLD1, GPR12, GPR135, GPR137C, GPR146, GPR21, GPR37, GRHPR, GRK3, GSDMB, GSK3B, GSPT1, GTF2H4, GTF2I, GTPBP10, GTPBP2, GUCA1B, GUCY1B1, GUF1, GULP1, H1-3, H3C4, HACD2, HACD3, HAGH, HAPSTR1, HAUS6, HBS1L, HCN1, HCN4, HDAC7, HDAC8, HEATR1, HECTD1, HELQ, HERC1, HES1, HGSNAT, HIF3A, HINFP, HINT3, HIPK3, HMGCS1, HNRNPA2B1, HNRNPC, HNRNPDL, HNRNPU, HOXC13, HP1BP3, HRH2, HS3ST3B1, HS3ST6, HS6ST2, HS6ST3, HSD17B14, HSF2, HSP90AB1, HSP90B1, HSPA13, HSPA2, HSPA4, HSPA8, HSPA9, HTR1F, HTR2C, HYCC2, IARS1, IARS2, ICA1L, ICAM2, IDE, IDH3A, IDI1, IFIT1, IFIT3, IFIT5, IFNAR1, IFNLR1, IFTAP, IGF1R, IGF2BP2, IGFBP5, IGIP, IKZF4, IKZF5, IL17RC, IL1R1, IL6ST, ILF2, ILF3, ILRUN, IMPA1, ING2, INPP1, INSIG1, INTS15, IPO11, IPO7, IQSEC2, IRAG2, IRF2BP2, IRF3, IRS2, ISCA1, ISM2, ITCH, ITGA3, ITGAE, ITGB1, ITM2B, ITPKC, JAK1, JAK2, JAKMIP2, JAM3, JAZF1, JDP2, JTB, JUN, KANK4, KAT5, KBTBD2, KBTBD7, KCNAB1, KCNIP4, KCNJ11, KCNN3, KCNQ5, KCNV1, KCTD16, KDELR2, KDM4B, KDM5A, KDM6A, KDM6B, KHDRBS1, KHSRP, KIAA0319L, KICS2, KIF1A, KIF5A, KIFC3, KIRREL2, KLF3, KLF7, KLHDC1, KLHL20, KLHL27, KLHL4, KLHL42, KLHL7, KLHL9, KLK3, KLK4, KLK6, KMT2A, KPNA5, LAMC1, LAMP1, LAMP2, LAMTOR5, LANCL1, LAP3, LAPTM4B, LARP1, LARP4B, LCA5, LCE3D, LCMT2, LCN10, LCN8, LDHD, LDLR, LDLRAD4, LENG8, LEPROTL1, LGALS13, LGMN, LILRB1, LIM2, LIMCH1, LIN7C, LINS1, LIPA, LKAAEAR1, LMBR1, LMBRD2, LMLN, LMNA, LMTK3, LONP2, LPAR5, LPGAT1, LPP, LRCH3, LRP12, LRP6, LRPPRC, LRRC23, LRRC25, LRRC56, LRRC7, LTAP1, LTBP4, LUC7L3, LUZP1, LYPD1, LYPLAL1, LYRM2, LYRM7, LZTS1, MAFF, MAG, MAGED2, MAGEH1, MAGI3, MALL, MAN1A2, MAN2A1, MAP1B, MAP1LC3B, MAP2, MAP2K4, MAP3K2, MAP3K6, MAP3K7, MAP4K5, MAP6D1, MAP7, MAPK1, MAPK10, MAPK11, MAPK14, MAPK8, MAPK9, MAPKAP1, MAPKBP1, MAPRE2, MARCHF7, MARF1, MASP2, MAST4, MATR3, MBD1, MBNL1, MBNL2, MBP, MBTD1, MBTPS2, MC1R, MCAM, MCF2, MCFD2, MCHR2, MCL1, MCM3AP, MCMBP, MCTP2, MDH1, MDH1B, ME2, MEAK7, MED12L, MED13L, MED17, MED21, MED23, MED28, MED30, MED6, MEGF6, METTL13, METTL16, METTL17, METTL2A, METTL6, MEX3D, MFAP1, MFF, MFN1, MFN2, MFSD6, MGST3, MIA2, MIB1, MICALL2, MIDN, MINDY2, MINDY3, MIS12, MISFA, MKKS, MLLT10, MLLT3, MMAA, MMACHC, MME, MMP28, MMUT, MNX1, MOB1A, MOB4, MOBP, MOG, MON2, MORF4L1, MOSPD1, MOSPD2, MOSPD3, MPDU1, MPDZ, MPPED2, MPRIP, MR1, MRC1, MRFAP1L1, MRPL3, MRPL35, MRPL42, MRPL43, MRPL48, MRPL50, MRPL53, MRPS14, MRPS7, MRTFB, MS4A6A, MSANTD3, MSANTD4, MSI2, MT-ND6, MTCH2, MTF2, MTMR1, MTMR11, MTMR2, MTMR3, MTMR7, MTUS1, MYH14, MYOM1, MYRF, MYSM1, MYT1L, N4BP2L1, NAA38, NAA50, NAALAD2, NAB1, NABP1, NADK2, NAPG, NASP, NAV1, NAV3, NBN, NBPF14, NBR1, NCAM1, NCK1, NCOA1, NCOA2, NDFIP1, NDFIP2, NDRG3, NDUFAB1, NDUFAF3, NDUFAF4, NDUFAF6, NDUFAF8, NDUFB10, NDUFB2, NDUFB3, NDUFB5, NDUFB6, NDUFB9, NDUFS4, NECAB1, NEGR1, NEK9, NF1, NFATC1, NFIB, NFIC, NFS1, NFU1, NFX1, NFYB, NHS, NIF3L1, NINJ2, NIPA1, NIPAL3, NIPBL, NIPSNAP1, NIPSNAP2, NIT2, NKAIN4, NKX1-1, NLRP1, NME4, NME7, NMNAT2, NMRK1, NOD1, NOL11, NOL7, NOLC1, NONO, NOX1, NPAT, NPEPL1, NPIPB15, NPIPB3, NPY, NPY5R, NR2C1, NR3C1, NRCAM, NREP, NRF1, NSDHL, NSMCE4A, NSMF, NTN1, NTRK2, NTRK3, NUCB1, NUCKS1, NUDCD2, NUDT21, NUP133, NUP85, NUP88, NUP98, NXPE3, OAT, OAZ1, OAZ2, OCIAD1, OCRL, ODR4, OGDH, OGFRL1, OGT, OLR1, OMP, ORC2, ORC3, ORC4, ORC5, ORMDL2, OS9, OSBP, OSBP2, OSGEPL1, OSM, OSTM1, OXR1, OXTR, P4HB, PABIR1, PACC1, PACRGL, PACSIN2, PAFAH1B1, PAIP2, PAK1, PAK2, PALS1, PANX1, PAPOLA, PAPOLG, PARD3, PARG, PARL, PARM1, PATL1, PCBP3, PCCB, PCDH1, PCDHB16, PCLAF, PCM1, PCNP, PCNX2, PCSK6, PDCD11, PDCD4, PDCD6IP, PDE12, PDE1A, PDE1C, PDE4DIP, PDE5A, PDK3, PDS5A, PDS5B, PEG10, PELO, PEPD, PEX1, PEX19, PEX3, PFKFB2, PFN1, PGAM1, PGCKA1, PGLYRP2, PGRMC1, PGRMC2, PHB1, PHB2, PHF19, PHF20, PHF20L1, PHF21B, PHF23, PHKA2, PHLDA1, PHTF1, PHYHIPL, PICALM, PIF1, PIGB, PIGC, PIGP, PIGU, PIGX, PIK3C2A, PIK3C3, PIK3IP1, PIP4K2A, PIP4K2B, PIP5K1A, PITPNA, PITX1, PIWIL2, PLAA, PLAC9, PLCB1, PLCL1, PLD1, PLEKHA3, PLEKHF2, PLEKHH1, PLEKHH3, PLP1, PLPBP, PLPPR2, PLS3, PLSCR3, PLXND1, PNO1, PNPT1, POLDIP3, POLR2C, POLR2E, POLR2M, POLR3C, POLR3GL, POT1, POU2AF3, POU2F1, POU3F1, PPA2, PPARD, PPFIA1, PPFIBP1, PPIA, PPIL1, PPIL6, PPM1A, PPM1E, PPP1CA, PPP1CB, PPP1R13L, PPP1R14A, PPP1R2, PPP1R37, PPP1R3C, PPP2R3C, PPP2R5C, PPP3CB, PPP3R1, PPP4R3A, PPP4R3B, PPP6C, PPWD1, PRDX2, PRDX4, PREPL, PRIM1, PRKAA1, PRKACB, PRKAG2, PRKAR1A, PRKCB, PRKCI, PRKD2, PRKD3, PRKN, PRMT2, PROSER1, PROX1, PRP4K, PRPF40A, PRRC2C, PRRX1, PRSS27, PRSS8, PRUNE1, PRUNE2, PSEN1, PSG1, PSIP1, PSMA3, PSMA6, PSMB4, PSMC1, PSMC2, PSMD11, PSME3, PSPC1, PTCD1, PTCD2, PTGES3, PTGR3, PTK2, PTP4A1, PTPN11, PTPRD, PTPRS, PUF60, PWP1, PWP2, PXK, QDPR, QKI, QRSL1, QTGAL, QTMAN, RAB10, RAB11A, RAB11B, RAB12, RAB18, RAB1A, RAB30, RAB3B, RAB3GAP2, RAB4B, RAB6A, RAB7A, RABEP1, RABGAP1L, RABL3, RAC1, RACGAP1, RAD17, RAD21, RAD23A, RAD50, RANBP2, RAPH1, RARS2, RASA4, RBFOX3, RBM11, RBM12, RBM15, RBM38, RBM42, RBM48, RBM5, RBM6, RBM7, RBM8A, RBMX, RCAN1, RCAN3, RCHY1, RCOR3, RDH13, RDX, RECQL, REEP5, REPS2, RERE, RETSAT, RFC1, RFC3, RFX2, RFX5, RGMB, RGN, RGPD5, RGS16, RGS4, RGS9BP, RHOA, RIC3, RICTOR, RIMS1, RIMS4, RIN3, RIOK1, RIOK3, RIOX2, RMND1, RMP64, RNASE1, RNASEK, RNF121, RNF13, RNF14, RNF141, RNF146, RNF180, RNF6, RNGTT, RNH1, RNLS, ROCK2, ROGDI, RORA, RORB, RPA1, RPL15, RPL7, RPP25, RPP38, RPRD1A, RPS26, RPS3A, RPS6KB1, RPUSD3, RS1, RSBN1, RSF1, RSL24D1, RSRC2, RTN1, RTN4, RTN4IP1, RTRAF, RUNX2, RWDD1, RWDD2B, RXFP1, RYR3, SAE1, SAMM50, SAMSN1, SAR1A, SAR1B, SAV1, SC5D, SCAF1, SCAI, SCAMP1, SCAND1, SCARB2, SCD, SCD5, SCLT1, SCML1, SCN1A, SCN8A, SCOC, SCRN3, SCYL2, SCYL3, SDC1, SDE2, SDHAF4, SDHC, SEC22C, SEC63, SEH1L, SEL1L, SELENOI, SELENOP, SELENOT, SELENOW, SENP7, SEPTIN11, SEPTIN6, SEPTIN9, SERBP1, SERF1A, SERINC3, SETD5, SF3A2, SF3B1, SFRP1, SFT2D1, SGCB, SGPP1, SH3BGRL, SH3PXD2A, SH3TC1, SHC1, SHISA7, SHLD2, SIK3, SIKE1, SIRAL2, SKIC3, SKP1, SLC11A2, SLC12A2, SLC1A1, SLC1A4, SLC1A6, SLC20A2, SLC22A1, SLC25A11, SLC25A15, SLC25A3, SLC25A46, SLC26A1, SLC28A3, SLC2A3, SLC30A10, SLC30A5, SLC33A1, SLC35A3, SLC35G2, SLC37A2, SLC39A10, SLC39A14, SLC39A6, SLC3A1, SLC44A1, SLC5A3, SLC8A1, SLCO4A1, SLF2, SLMAP, SMAD3, SMAD4, SMARCA2, SMARCA5, SMARCE1, SMC2, SMC3, SMC4, SMC6, SMCHD1, SMDT1, SMG6, SMIM14, SMIM7, SMUG1, SMURF1, SNAPC3, SNRK, SNRNP40, SNRPB, SNRPB2, SNRPF, SNRPN, SNURF, SNX1, SNX12, SNX13, SNX19, SNX2, SNX32, SOBP, SOCS5, SOD1, SOD3, SOFU1, SON, SORBS2, SORT1, SOS2, SOX21, SOX4, SPAG9, SPCS1, SPEF2, SPI1, SPIRE1, SPOCK3, SPON2, SPOPL, SPP1, SPRY1, SPTAN1, SPTLC1, SPTLC2, SQLE, SRGN, SRP72, SRP9, SRPK1, SRPK2, SRR, SRSF1, SRSF4, SS18, SS18L1, SSBP1, SSBP2, SSR1, SST, ST13, ST3GAL1, ST8SIA1, STAM2, STAMBP, STAT5B, STK11, STRN, STS, STUB1, STX12, STX16, STX17, STX6, STX7, STXBP6, SUGCT, SULF1, SUMO3, SUOX, SUPT16H, SUPT7L, SUSD4, SYN2, SYN3, SYNC, SYNCRIP, SYNJ1, SYNJ2, SYPL1, SYPL2, SYT11, SYT14, SYT7, SYTL4, TAB2, TACSTD2, TAF9B, TAL2, TALDO1, TAMM41, TAOK2, TAS2R45, TASOR2, TASP1, TATDN1, TBC1D12, TBC1D20, TBC1D26, TBC1D8B, TBCB, TBCEL, TBX1, TBX3, TCAIM, TCEA3, TCEAL3, TCF7L2, TEFM, TENT2, TF, TFCP2, TG, TGIF1, TGOLN2, THAP1, THAP2, THEMIS, THUMPD3, TIA1, TIAL1, TIMM17A, TIPRL, TJP1, TLE3, TLE4, TM7SF3, TM9SF3, TM9SF4, TMBIM6, TMCO6, TMED10, TMED2, TMED5, TMEFF1, TMEM128, TMEM135, TMEM144, TMEM14B, TMEM165, TMEM167A, TMEM168, TMEM17, TMEM230, TMEM234, TMEM248, TMEM252, TMEM258, TMEM31, TMEM33, TMEM38B, TMEM44, TMEM50A, TMEM50B, TMEM59, TMEM60, TMEM64, TMEM86A, TMEM9, TMF1, TMIE, TMOD2, TMSB10, TMTC4, TMX2, TNFRSF10A, TNFRSF10D, TNIK, TNIP1, TNIP2, TNKS2, TNPO1, TNRC6C, TNS1, TOMM70, TOR1AIP1, TPGS2, TPI1, TPM3, TPM4, TPPP, TPR, TPRKB, TRA2A, TRAF4, TRAF6, TRAM1, TRAM1L1, TRERF1, TRIM15, TRIM23, TRIM27, TRIM32, TRIM4, TRIM59, TRIOBP, TRIP11, TRMT11, TRMT13, TRMT1L, TRPC1, TRPV1, TSEN15, TSLIG2, TSR1, TTC13, TTC17, TTC3, TUBA1A, TUBA1B, TUBA3C, TUBB, TUBGCP3, TUBGCP4, TWF1, TWIST1, TXLNG, TXNDC15, TXNDC9, UBA5, UBA6, UBC, UBE2A, UBE2C, UBE2D3, UBE2H, UBE2J1, UBE2L3, UBE2N, UBE2V2, UBE3A, UBE4B, UBQLN1, UBQLNL, UBR1, UBXN4, UCN, UEVLD, UFM1, UGP2, UGT8, UNC13C, UNC50, UQCR10, UQCRB, UQCRC2, UQCRH, URI1, USF3, USO1, USP10, USP16, USP18, USP25, USP30, USP32, USP34, USP36, USP38, USP46, USP47, UTP11, UTP23, UTP25, UTRN, UVRAG, VAMP3, VAV2, VAV3, VPREB3, VPS13D, VPS26C, VPS37A, VPS4B, VPS50, VTI1B, VXN, WAC, WAPL, WARS2, WASHC2C, WASHC5, WASL, WBP4, WDFY3, WDR1, WDR26, WDR48, WDR53, WDR97, WIZ, WNT11, WNT7A, WSB1, WWP2, XIAP, XRCC4, XRCC5, XRN2, YARS1, YBX3, YIF1A, YIF1B, YIPF5, YME1L1, YTHDF3, YWHAQ, ZBED5, ZBP1, ZBTB16, ZBTB2, ZBTB38, ZC3H14, ZDHHC1, ZDHHC13, ZDHHC18, ZDHHC21, ZDHHC3, ZDHHC4, ZDHHC9, ZEB1, ZFAND1, ZFAND2B, ZFAND5, ZFP82, ZFYVE1, ZMAT3, ZMYM4, ZMYND11, ZNF10, ZNF132, ZNF146, ZNF160, ZNF200, ZNF207, ZNF226, ZNF233, ZNF24, ZNF25, ZNF280D, ZNF296, ZNF317, ZNF33A, ZNF385B, ZNF41, ZNF436, ZNF44, ZNF445, ZNF462, ZNF512, ZNF516, ZNF536, ZNF618, ZNF628, ZNF641, ZNF644, ZNF649, ZNF654, ZNF655, ZNF703, ZNF711, ZNF75D, ZNF780A, ZNF800, ZNF827, ZNF83, ZNF879, ZNG1A, ZRANB1, ZSCAN21, ZW10, ZXDC
Column: pone.0220389.s004.xlsx-Short_DOI-Symbol

Paper: PMC6667145 (part 1 of 2)
